Source: Rummagene, which extracts columns of genes from supplementary tables. Genes are given as human symbols even where the study used another organism, and not in the table's order.

Genes (215): ZNF407, E4F1, NEUROD1, MAZ, TFDP1, NR2F2, SRF, HMBOX1, ATF4, PBX2, ZKSCAN8, TCF7, ZNF766, ESRRA, ETV5, TEAD4, CEBPZ, FOXA1, ZNF263, HES1, FOXJ3, BRF2, KLF16, PRDM10, E2F1, NR2F1, SFPQ, ZBED1, ARID3A, MAFG, STAT5A, ZNF83, RELA, ATF6, ATF2, CREB5, GTF3C2, AFF1, HINFP, CBX2, ZNF740, MAFF, GATAD2B, CEBPG, NFYA, PKNOX1, RNF2, SKIL, JUN, ZNF146, CREM, DACH1, ELK1, NRF1, IKZF1, SREBF1, SOX6, FOS, IRF9, YY1, BHLHE40, PTTG1, ELF4, NR4A1, TCF7L2, ILK, GTF2B, ADNP, CHAMP1, IRF1, NR2C2, NR3C1, GATA1, ZNF589, ETV6, SMAD2, MLLT1, MGA, BMI1, ZBTB33, ETS1, ZNF592, CC2D1A, TRIM28, TBP, UBTF, CBX1, KLF13, SMAD1, NFATC3, ZNF354C, TSC22D4, TCF12, ATF3, BCLAF1, IRF2, ZMIZ1, NFE2, E2F7, ZNF8, ZFP91, MYC, MEIS2, ZNF584, MAFK, ZNF3, ZNF184, DEAF1, VEZF1, CEBPB, ETS2, XRCC5, ZSCAN29, NR2F6, ARNT, CTCF, SP2, ZNF280A, ZNF148, ZNF507, RFX5, USF2, USF1, ZNF395, ZEB2, ETV1, ZKSCAN1, ZNF282, EP300, RLF, ATF1, MXI1, RFX1, NR0B1, PHB2, MYNN, BACH1, ZNF316, E2F4, THRA, ZHX1, ZNF644, MEF2A, JUND, RUNX1, ARHGAP35, NFIC, ZMYM3, CREB3L1, NR1H2, ZNF512, TCF3, CHD7, ARID1B, ZNF7, CBFB, ZNF12, ZBTB40, ZNF384, MYBL2, MITF, EGR1, E2F5, SIX5, E2F6, GABPA, FOXK2, KLF1, ZNF175, ZNF318, ID3, REST, YBX1, TEAD2, CUX1, ZNF274, SREBF2, ZZZ3, ZBTB5, RCOR1, FOXJ2, NR2C1, FOSL1, HNRNPK, TRIM25, MNT, CREB1, GABPB1, SMAD5, E2F8, TRIM24, ZBTB2, ELF1, ZBTB8A, NFYB, ZBTB11, GMEB1, NKRF, CTCFL, MAX, ZNF24, ZNF639, CREB3, ZNF197, NFXL1, LEF1, MEF2D, SP1, GATA2, POU5F1, ZNF354B, CDC5L, ZNF143, THAP1, ZC3H8
Column: 41467_2023_42653_MOESM5_ESM.xlsx-Trasncription_Factor_Proteins-Unnamed_3
Caption: Supplementary Data

Genes (12): TAF7, GTF2F1, GTF2E2, POLR3G, POLR2B, POLR2A, GTF2A2, TAF1, POLR2G, POLR3A, TAF9B, POLR2H
Column: 41467_2023_42653_MOESM5_ESM.xlsx-RNApol_Complex_Proteins-Unnamed_3
Caption: Supplementary Data

Genes (47): SAFB2, SNIP1, CHD2, SRSF3, RBM25, TAF15, NELFE, NUFIP1, SRSF9, FIP1L1, SUPT5H, SRSF7, CSDE1, ZFP36, HNRNPUL1, PCBP2, TOE1, NONO, CCNT2, HNRNPLL, ILF3, PTBP1, RBM39, SRSF1, ZC3H11A, CBX8, RBM15, HNRNPH1, PCBP1, KHSRP, CAVIN1, U2AF2, RBM14, EWSR1, SAFB, SNRNP70, HNRNPL, PRPF4, YBX3, RBM34, TARDBP, DIDO1, LARP7, CCAR2, U2AF1, HLTF, RBM22
Column: 41467_2023_42653_MOESM5_ESM.xlsx-RNA_binding_Proteins-Unnamed_3
Caption: Supplementary Data

Genes (5): MCM2, SMC3, MCM3, MCM7, MCM5
Column: 41467_2023_42653_MOESM5_ESM.xlsx-DNA_Replication_Proteins-Unnamed_3
Caption: Supplementary Data

Genes (14): FUS, NBN, NSD2, CBX8, NFRKB, XRCC4, XRCC3, FOXM1, EMSY, COPS2, RBM17, RAD51, PML, ZNF830
Column: 41467_2023_42653_MOESM5_ESM.xlsx-DNA_Repair_Proteins-Unnamed_3
Caption: Supplementary Data

Genes (34): TEAD2, ZFX, YBX3, NCOA4, CBFA2T2, NCOA2, ZHX1, CBX5, SAP30, BRF1, NCOR1, SMARCA4, FUS, ARID1B, HMGN3, RBFOX2, TRIP13, CBFA2T3, NCOA1, JUNB, HDAC3, NFE2L1, CREBBP, ZBTB7A, THRAP3, DPF2, HDGF, NCOA6, BRD4, MTA1, TBL1XR1, BDP1, DDX20, ATF7
Column: 41467_2023_42653_MOESM5_ESM.xlsx-Cofactor_Proteins-Unnamed_3
Caption: Supplementary Data

Genes (56): MIER1, RCOR1, HDAC1, KAT2B, SIRT6, ASH1L, SMARCA5, BRD9, PYGO2, CBX8, MTA3, EZH2, KAT8, SMARCB1, HDAC3, TAL1, KDM4B, SAP30, CHD1, PHF8, ARID2, HCFC1, MBD2, CBX5, SAFB, PRMT5, BMI1, KDM1A, CBX3, BRD4, HDAC6, MTA2, SUZ12, EHMT2, SETDB1, GATAD2A, CHD4, SPI1, PHF20, BCOR, DNMT1, HDAC2, L3MBTL2, SIN3B, EMSY, PHF21A, EP400, NSD2, BRCA1, ARID1B, SIN3A, RBBP5, SMARCE1, KDM5B, SMARCC2, CTBP1
Column: 41467_2023_42653_MOESM5_ESM.xlsx-Chromatin_Remodeller_Proteins-Unnamed_3
Caption: Supplementary Data

Genes (351): ZNF282, NRF1, SMC3, SRSF7, GMEB1, ETV6, USF2, AFF1, ZNF395, TCF7, MEF2D, ZNF830, FOXK2, EMSY, CSDE1, E2F7, RBM25, XRCC5, STAG1, SIX5, ETV5, DNMT1, ETV1, DDX39B, FOXA1, EHMT2, SNIP1, NKRF, KHSRP, TBL1XR1, HINFP, TAF15, CBFA2T2, ZNF83, NSD2, POLR2G, CREB3, SMAD1, KAT2B, RBM14, FOSL1, ARNT, ZBTB8A, ZNF639, ZEB2, CDC5L, JUND, BRCA1, E2F5, REST, GATA1, FUS, XRCC3, NCOA6, RNF2, FOXJ2, KDM4B, ZC3H11A, SMAD5, ZNF766, RBM15, ZNF354C, DDX20, PHF8, ZBTB11, ZBTB40, ZNF12, NFATC3, ZNF644, JUNB, ELK1, IRF9, PKNOX1, CCAR2, AGO1, U2AF2, HCFC1, H2AZ1, TEAD4, CEBPB, PYGO2, EGR1, FOXJ3, GTF2E2, HDGF, POU5F1, ZBED1, BACH1, POLR2H, KDM1A, NR2F6, CREB1, NR4A1, HNRNPUL1, CBX8, SAP30, SMARCB1, BMI1, PRMT5, ZNF274, MYNN, ZMYM3, ZNF589, ARID3A, CBFB, IRF2, SREBF1, HNRNPLL, SUZ12, RCOR1, PBX2, ARID2, UBTF, KLF13, RBM34, HDAC3, EP400, POLR2B, SUPT5H, RFX5, E2F8, HDAC6, ZBTB33, CUX1, ZBTB2, TOE1, NFIC, PRPF4, NR2C1, ZNF24, NFE2, GTF2A2, RAD51, MCM5, ZNF740, NR2F2, SAFB, TRIM24, YY1, ZNF8, ZNF148, MAFG, ZZZ3, KDM5B, ADNP, CREB5, PHB2, MEF2A, VEZF1, CBFA2T3, DEAF1, LEF1, NFYB, SNRNP70, ZC3H8, RFX1, EP300, SMAD2, SKIL, E2F4, RB1, MCM7, SMARCA4, IKZF1, CBX5, SIN3B, CEBPG, ZFP91, MXI1, TCF3, CTCFL, BCOR, KAT8, ZNF318, NUFIP1, TAF1, IRF1, CBX1, MTA3, ZNF146, ZNF280A, MAFK, PHF21A, NR2F1, DPF2, LARP7, L3MBTL2, FOXM1, GATAD2A, ZNF592, MGA, MAX, FIP1L1, TFDP1, YBX3, ATF4, MYC, GABPB1, TAL1, ZKSCAN8, ZNF3, NR0B1, PHF20, GATA2, ZHX1, SMARCA5, ILF3, PML, SAFB2, ZMIZ1, HES1, MIER1, POLR2A, ZNF7, RELA, MNT, USF1, ZNF512, SPI1, TRIP13, DACH1, ATF6, ZBTB5, ATF1, TARDBP, ARID1B, HDAC8, HDAC2, FANCD2, MAZ, TSC22D4, TCF12, ZNF384, CTCF, TRIM28, NR3C1, TCF7L2, ZKSCAN1, SRSF1, GTF2B, NFYA, ZNF184, XRCC4, PRDM10, ZNF263, NBN, NCOA1, RLF, CREM, SIRT6, SOX6, ELF1, ZNF197, NONO, ZNF507, HNRNPK, GABPA, NCOA2, TBP, MCM2, NFRKB, HNRNPL, ZSCAN29, HNRNPH1, TAF9B, E2F6, ZNF175, GATAD2B, MITF, ZNF316, SREBF2, EWSR1, SRF, RBM39, NFE2L1, E4F1, SMARCC2, GTF2F1, ZNF407, ELF4, THRAP3, HDAC1, CBX3, JUN, SIN3A, BRD4, SRSF3, DIDO1, MTA2, RBM22, KLF1, PCBP1, CHAMP1, MAFF, SRSF9, NELFE, ETS1, MEIS2, SETDB1, STAT5A, CREB3L1, ZFX, RBBP5, COPS2, ID3, PTBP1, NEUROD1, MCM3, KLF16, ZBTB7A, NR1H2, NR2C2, ESRRA, RBM17, RUNX1, TEAD2, TRIM25, THAP1, TAF7, ATF3, MTA1, RBFOX2, THRA, BHLHE40, ARHGAP35, ASH1L, YBX1, PTTG1, ZNF354B, ZFP36, ATF2, BCLAF1, CC2D1A, RAD21, CEBPZ, E2F1, MYBL2, HLTF, CREBBP, HMBOX1, ZNF584, SP1, NCOA4, ILK, ZNF143, PCBP2, MLLT1, NFXL1, NCOR1, ATF7, U2AF1
Column: 41467_2023_42653_MOESM6_ESM.xlsx-Figure_1b-gene_name
Caption: Source Data

Genes (192): ZNF644, SREBF2, EWSR1, ZNF354B, HDGF, THRAP3, TRIP13, CREB3, XRCC3, MAFG, SUPT5H, HNRNPLL, CDC5L, EGR1, YY1, BCLAF1, MTA3, PML, RAD21, ARID1B, ZNF512, ZNF407, GMEB1, ZNF280A, MAX, ZNF197, NR2F1, RBFOX2, NFRKB, ATF4, CHAMP1, ARNT, HDAC3, NR2C1, ZNF639, ZBTB33, SMARCC2, KLF16, MLLT1, NONO, ZBTB11, ETV5, CEBPB, KHSRP, NKRF, EMSY, ZNF282, FANCD2, NFATC3, ZNF830, ZBTB40, MYBL2, E2F7, MAZ, ZC3H8, ZNF592, ZNF184, ZNF318, ZNF148, NR0B1, PHF20, DNMT1, MGA, GTF2E2, ATF3, CSDE1, ASH1L, GABPB1, MTA1, YBX3, ILF3, SNIP1, SKIL, KAT8, POLR2B, LARP7, IRF1, SRF, SMARCA5, CREB3L1, NCOA4, COPS2, SMAD5, ZBTB2, ATF7, NCOR1, BRD4, TRIM25, ZNF316, PKNOX1, MIER1, FOXA1, PHF8, PHB2, POLR2G, NFXL1, FUS, AFF1, ZFP91, ADNP, ZNF7, ZZZ3, E2F1, MNT, PTTG1, MAFF, PBX2, ATF6, HDAC1, HCFC1, ZNF8, CREM, NCOA6, ZNF354C, L3MBTL2, NR1H2, KDM1A, ZEB2, NBN, TAF9B, E2F8, IRF9, GTF2A2, SIN3B, GABPA, ZNF83, KLF13, CREB1, TFDP1, YBX1, TRIM24, TBP, ELF1, ARHGAP35, SOX6, RBBP5, TRIM28, MTA2, POLR2H, RAD51, MYC, IKZF1, ETV1, HES1, ZSCAN29, NCOA2, MITF, ARID3A, FOXM1, ELF4, HMBOX1, ZBTB8A, CC2D1A, EP400, ZKSCAN8, PRDM10, CEBPG, TEAD2, TCF12, DACH1, NFE2L1, RBM22, MEIS2, NFIC, PYGO2, ARID2, DPF2, E4F1, SP1, TOE1, NUFIP1, JUND, CUX1, ATF1, TCF3, LEF1, ATF2, NR3C1, GATAD2B, DDX20, NCOA1, ZFX, ZNF507, ZNF143, SMARCA4, VEZF1, E2F5, POLR2A, HLTF, FOXK2, THRA, NRF1
Column: 41467_2023_42653_MOESM6_ESM.xlsx-Supplementary_Figure_2-TRC-ENRICHED_GENES
Caption: Source Data

Genes (11): MCM5, CBX8, ETS1, ZBTB7A, MCM2, MCM3, PRMT5, SUZ12, CTCFL, MCM7, THAP1
Column: 41467_2023_42653_MOESM6_ESM.xlsx-Supplementary_Figure_2-TRC-DEPLETED_GENES
Caption: Source Data

Paper: PMC10613258
